Source: Rummagene, which extracts columns of genes from supplementary tables. Genes are given as human symbols even where the study used another organism, and not in the table's order.

Genes (59): HARS2, TSLIG1, STK33, TRPV2, METAP2, ANAPC15, GDPD5, SLC6A9, PSME2, SLC37A4, KLHL3, RACGAP1, RAD51D, PILRB, SPC24, CD44, BUD23, NSMCE2, CYRIB, RPGRIP1L, PNPLA6, TSGA10, PPRC1, HACL1, FANCL, CTDSPL, POU5F1, GRB10, IL20RA, RBPMS, ZFYVE27, AAK1, RTN3, COA1, CCDC78, EEF1D, PXMP4, KLK8, IFI27L1, PPP1R3E, PRMT2, SPINK5, NDUFC1, MTHFSD, ABI3BP, ANXA7, DTX2, COL16A1, EPHA10, SMTN, NPRL3, LRRC23, RRP8, CCM2, FXR1, MGME1, NQO2, MTIF3, SLCO2A1
Column: 13046_2025_3278_MOESM1_ESM.pdf-12-Gene_top_60

Genes (53): GTPBP3, NCOA3, EXO5, ARPC1B, ZNF611, COP1, CD44, MAPK8, ZNF415, SLC12A8, ZNF7, TTC8, DOCK9, CEP295, SLC25A19, ELMOD3, ST7L, LRRC37A2, ZNF3, BDH1, EEF1AKMT3, UPP1, DST, CCDC81, ZNF585B, SIGLEC11, ESRP1, PRMT2, CACNA2D1, TTC23, TCF3, TEX9, SEMA4C, DTNB, TRIQK, ZNF226, ZNF551, ULK4, ZNF346, MOK, ZNF35, NUDT13, BORA, FLT3LG, SLC43A3, ZNF875, ENC1, TBC1D5, PSEN1, NDE1, TRIM6, PUM2, INTS11
Column: 13046_2025_3278_MOESM1_ESM.pdf-13-Gene_top_60

Genes (29): FOCAD, GNG12, CMTR1, APOE, CSN1S1, CBX2, DCAKD, CLASP1, CRK, AKAP17A, FKBP8, FNDC3B, EPN3, ENSA, DEFB113, DIAPH3, BAG3, ESF1, BRPF3, DDX19A, ERI1, CISD2, DAD1, CSNK1E, DYTN, CRYZ, CEP250, BNC2, COMMD4
Column: 13046_2025_3278_MOESM1_ESM.pdf-14-ADPRS

Genes (29): MROH2A, PDP1, PNPLA2, PAK4, MLH1, GTPBP1, NDUFS4, ISG20L2, MX1, NT5C3A, IL13, MED9, IFIT3, PI3, KCMF1, MSI2, KRIT1, MRPS28, MLLT3, MDN1, KCNJ10, MSX2, MRE11, LGALSL, PICALM, MYRF, LRRC14, NVL, PCOLCE
Column: 13046_2025_3278_MOESM1_ESM.pdf-14-GOLGB1

Genes (29): SP110, RAP2B, RBFOX1, TRIM61, TOLLIP, RFC5, SPAST, XRCC4, POLR1E, ST3GAL4, SEC24A, TFIP11, ST6GALNAC5, UGT8, UTP4, TMEM97, TBC1D15, ZCCHC17, YES1, TFB1M, SPDL1, PSMD8, SDF2L1, RPA1, RHBDD2, VKORC1L1, POLR3G, ZFC3H1, SNX29
Column: 13046_2025_3278_MOESM1_ESM.pdf-14-POLR1B

Paper: PMC11737211
